Paper: PMC10889097
Source: Rummagene, which extracts columns of genes from supplementary tables. Genes are given as human symbols even where the study used another organism, and not in the table's order.

Column: ijms-25-02048.nxml-Table_2-Gene_Name
Genes (24): GNLY, CD3G, ARG1, PTGER1, CD19, KLRK1, CXCL9, PNOC, IDO1, HLA-A, IFNG, B2M, HLA-B, ITGAL, ITK, GZMA, NT5E, HLA-DRB1, FCRL2, TP73, CXCR6, CD8A, LCK, CXCL11
